Source: Rummagene, which extracts columns of genes from supplementary tables. Genes are given as human symbols even where the study used another organism, and not in the table's order.

Genes (1437): A1BG, AAMDC, AARSD1, ABO, ACAN, ACE, ACE2, ACHE, ACP5, ACP6, ACVRL1, ACY1, ACY3, ACYP1, ADA, ADA2, ADAM12, ADAM15, ADAM22, ADAM23, ADAM8, ADAMTS13, ADGRB3, ADGRD1, ADGRE2, ADGRE5, ADGRF5, ADGRG1, ADH1B, ADH4, ADIPOQ, ADM, AFP, AGER, AGR3, AGRN, AGRP, AGT, AGXT, AHSG, AHSP, AIF1, AIF1L, AIFM1, AK1, AKR1C4, ALCAM, ALDH1A1, ALDH2, ALDH3A1, ALDH5A1, ALPI, ALPP, AMBP, AMIGO1, AMIGO2, AMN, AMOT, AMY2A, AMY2B, ANG, ANGPT1, ANGPT2, ANGPTL1, ANGPTL3, ANGPTL4, ANGPTL7, ANK2, ANPEP, ANXA2, ANXA4, AOC1, AP1G2, APCS, APEX1, APOA1, APOC1, APOE, APOF, APOH, APOL1, APOM, APP, APRT, ARB2A, AREG, ARG1, ARG2, ARHGAP1, ARHGAP25, ARHGAP5, ARSA, ARSB, ART3, ART5, ARTN, ASAH1, ASAH2, ASGR1, ASGR2, ASPSCR1, ASRGL1, ATOX1, ATP1B4, ATP5IF1, ATP6V1F, ATXN3, AZU1, B2M, B3GAT3, B4GALT1, BCAM, BCAN, BCHE, BCL2, BCL7A, BDNF, BGLAP, BGN, BHMT2, BID, BLMH, BLOC1S2, BMP10, BMP6, BMPER, BOC, BPIFA2, BPIFB1, BRD1, BRDT, BRK1, BRSK2, BSG, BST1, BST2, BTC, BTD, BTN1A1, BTN2A1, BTN3A2, C1QA, C1QL2, C1QTNF1, C1QTNF5, C1QTNF9, C1R, C1RL, C1S, C1orf56, C2, C2CD2L, C3, C4BPB, C5, C6orf58, C7, C8B, C9, CA11, CA12, CA13, CA2, CA4, CA5A, CA6, CA7, CA9, CACYBP, CALCB, CANT1, CAPG, CAPS, CASP4, CASP7, CAT, CBLIF, CBLN1, CBLN4, CBS, CCDC50, CCDC80, CCL11, CCL13, CCL14, CCL15, CCL16, CCL17, CCL18, CCL19, CCL2, CCL21, CCL22, CCL23, CCL24, CCL25, CCL26, CCL27, CCL28, CCL3, CCL5, CCL7, CCL8, CCN1, CCN2, CCN3, CCN4, CCN5, CD109, CD14, CD160, CD163, CD164L2, CD177, CD200, CD200R1, CD207, CD209, CD22, CD226, CD244, CD248, CD27, CD274, CD28, CD2AP, CD300A, CD300C, CD300E, CD300LF, CD300LG, CD33, CD34, CD36, CD38, CD4, CD40LG, CD46, CD48, CD5, CD55, CD58, CD59, CD5L, CD6, CD63, CD7, CD70, CD72, CD74, CD79B, CD80, CD83, CD84, CD86, CD8A, CD99L2, CDA, CDC25A, CDC37, CDCP1, CDH1, CDH15, CDH17, CDH2, CDH23, CDH5, CDH6, CDHR1, CDHR5, CDK1, CDK5RAP3, CDKN1A, CDNF, CDON, CDSN, CEACAM16, CEACAM19, CEACAM20, CEACAM21, CEACAM8, CELA2A, CEMIP2, CEP112, CEP20, CERT1, CES1, CFB, CFD, CFH, CFHR2, CFHR4, CFHR5, CFI, CFP, CGREF1, CHAC2, CHEK2, CHGA, CHGB, CHI3L1, CHL1, CHMP1A, CHMP6, CHRDL2, CILP, CKAP4, CKB, CLEC10A, CLEC11A, CLEC12A, CLEC1A, CLEC1B, CLEC4A, CLEC4C, CLEC4D, CLEC4G, CLEC4M, CLEC6A, CLEC7A, CLGN, CLMP, CLPS, CLSTN1, CLSTN2, CLSTN3, CLUL1, CNDP1, CNP, CNPY4, CNTN1, CNTN2, CNTN3, CNTN4, CNTN5, CNTNAP2, COCH, COL15A1, COL18A1, COL28A1, COL2A1, COL5A1, COL9A1, COLEC12, COMP, COMT, COPE, COQ7, COX5B, CPA1, CPA2, CPA4, CPB1, CPB2, CPE, CPM, CPOX, CPPED1, CPQ, CPVL, CPXM1, CR1, CR2, CRACR2A, CRADD, CREG1, CRELD1, CRH, CRHBP, CRIM1, CRIPTO, CRISP2, CRISP3, CRNN, CRTAC1, CRTAM, CRYBB1, CRYBB2, CRYGD, CRYZL1, CSF1, CSF1R, CSF2, CSF2RB, CSF3R, CSPG4, CST1, CST3, CST5, CST6, CST7, CSTB, CTRB1, CTRC, CTRL, CTSB, CTSC, CTSD, CTSE, CTSF, CTSH, CTSO, CTSS, CTSV, CTSZ, CUZD1, CX3CL1, CXADR, CXCL1, CXCL11, CXCL12, CXCL13, CXCL16, CXCL3, CXCL5, CXCL6, CXCL8, CXCL9, CYB5R2, DAG1, DAPP1, DARS1, DBI, DBNL, DCC, DCTN2, DCTPP1, DCXR, DDAH1, DDC, DDHD2, DDR1, DDT, DECR1, DFFA, DKK1, DKK3, DKK4, DKKL1, DLK1, DLL1, DNAJB2, DNAJB6, DNER, DNPEP, DOC2B, DOK1, DPEP1, DPEP2, DPP10, DPP4, DPP6, DPP7, DPT, DRAXIN, DSC2, DSCAM, DSG2, DSG3, DSG4, DUSP29, DUT, DYNLT1, ECE1, ECHS1, ECM1, EDA2R, EDAR, EDDM3B, EDN1, EEF1D, EFEMP1, EFHD1, EFNA1, EGF, EGFLAM, EGLN1, EHBP1, EHD3, EIF2S2, ENAH, ENDOU, ENG, ENO2, ENO3, ENPP2, ENPP5, ENPP6, ENPP7, ENTPD2, ENTPD5, ENTPD6, EPHA1, EPHA4, EPHB4, EPHB6, EPHX2, EPN1, EPO, EPS8L2, ERBB2, ERBB3, ERBB4, EREG, ERMAP, ERN1, ERP44, ESAM, ESM1, F10, F11, F11R, F13B, F3, F7, F9, FABP1, FABP2, FABP3, FABP4, FABP6, FABP9, FAM171B, FAM20A, FAM3B, FAM3C, FAM3D, FAP, FAS, FASLG, FBP1, FCAMR, FCAR, FCER1A, FCER2, FCGR2A, FCGR2B, FCGR3B, FCN1, FCN2, FCRL1, FCRL2, FCRL3, FCRL5, FCRL6, FCRLB, FETUB, FGA, FGF19, FGF2, FGF20, FGF23, FGF5, FGF7, FGFBP1, FGFBP3, FGFR2, FGFR4, FGL1, FHIT, FIS1, FLRT2, FLT1, FLT3, FLT3LG, FLT4, FN1, FOLR1, FOLR2, FOLR3, FRZB, FSHB, FST, FSTL1, FUCA1, FURIN, FUT8, FZD10, FZD8, GABARAP, GADD45GIP1, GAL, GALNT10, GALNT2, GALNT3, GAS6, GBP1, GC, GCG, GCHFR, GCNT1, GDF15, GDF2, GDNF, GET3, GFER, GFRA1, GFRA2, GFRA3, GFRAL, GGA1, GGH, GGT5, GH2, GHR, GHRL, GIMAP7, GIP, GIPC2, GLA, GLB1, GLIPR1, GLO1, GLRX, GM2A, GMFG, GMPR, GMPR2, GNAS, GNE, GNLY, GOLM2, GP1BA, GP1BB, GP5, GP6, GPC1, GPC5, GPHA2, GPI, GPNMB, GPR37, GRHPR, GRIK2, GRN, GRP, GSN, GSR, GSTA1, GSTA3, GSTM4, GSTP1, GSTT2B, GUK1, GUSB, GZMA, GZMB, GZMH, HAGH, HAO1, HARS1, HAVCR1, HAVCR2, HBEGF, HBQ1, HBZ, HDGF, HEBP1, HEPACAM2, HEPH, HGF, HGFAC, HHEX, HIP1R, HJV, HMBS, HMGCS1, HMOX1, HMOX2, HNMT, HNRNPK, HPCAL1, HPGDS, HPSE, HRC, HRG, HS3ST3B1, HS6ST1, HS6ST2, HSD17B14, HSDL2, HSPA1A, HSPA2, HSPB1, HYAL1, HYOU1, ICAM1, ICAM2, ICAM3, ICAM4, ICAM5, ICOSLG, IDI2, IDO1, IDS, IDUA, IFNAR1, IFNG, IFNGR1, IFNGR2, IFNL1, IFNLR1, IFT20, IGDCC4, IGF1R, IGF2R, IGFBP2, IGFBP3, IGFBP6, IGFBP7, IGFBPL1, IGSF3, IGSF8, IL10, IL10RB, IL12B, IL12RB1, IL12RB2, IL13RA1, IL15, IL15RA, IL16, IL17C, IL17D, IL17F, IL17RA, IL17RB, IL18, IL18R1, IL18RAP, IL19, IL1A, IL1R1, IL1R2, IL1RAP, IL1RN, IL20RB, IL22, IL22RA1, IL2RA, IL2RG, IL31, IL31RA, IL32, IL33R, IL34, IL36A, IL36G, IL36R, IL3RA, IL4R, IL5, IL5RA, IL6, IL6R, IL6ST, IL7, IL7R, IMPA1, INHBB, INHBC, INPP5D, INSR, IRAK4, ISLR2, ISM1, ITGA11, ITGA2, ITGA5, ITGA6, ITGAM, ITGAV, ITGB1, ITGB2, ITGB5, ITGB6, ITGB7, ITIH1, ITIH3, ITIH4, ITM2A, ITPA, JAM2, JAM3, JUN, KAZALD1, KDR, KEL, KHK, KIF1C, KIR2DL2, KIR2DL3, KIR2DS4, KIR3DL1, KIR3DL2, KIRREL2, KIT, KITLG, KLB, KLK10, KLK11, KLK12, KLK13, KLK14, KLK15, KLK3, KLK4, KLK6, KLK7, KLK8, KLKB1, KLRB1, KLRF1, KLRK1, KRT18, KRT5, KYAT1, KYNU, L1CAM, L3HYPDH, LACRT, LACTB2, LAG3, LAIR1, LAIR2, LAMA4, LAMB1, LAMP1, LAP3, LAT, LAYN, LBP, LCAT, LCN2, LCP1, LDLR, LDLRAP1, LECT2, LEFTY2, LEPR, LGALS1, LGALS3, LGALS3BP, LGALS4, LGALS8, LGALS9, LGMN, LHB, LIFR, LILRA2, LILRA3, LILRA5, LILRA6, LILRB1, LILRB2, LILRB4, LILRB5, LMNB1, LMOD1, LPCAT2, LPL, LPO, LRIG1, LRP1, LRP11, LRPAP1, LRRC25, LRRC37A2, LRRC59, LRRN1, LSP1, LTA, LTB, LTBR, LXN, LY6D, LY75, LY9, LY96, LYPD3, LYPD8, LYSMD3, LYVE1, LYZL2, LZTFL1, MAD1L1, MAGEA3, MAMDC2, MAN1A2, MAN2B2, MANSC1, MANSC4, MAP2K1, MAP4K5, MAPK9, MAPT, MARCO, MASP1, MATN2, MATN3, MB, MBL2, MCAM, MCEE, MCTS1, MDGA1, MDH1, MDK, MEGF10, MEP1A, MEPE, MERTK, MESD, MET, MFAP4, MFGE8, MGMT, MIA, MICALL2, MIF, MILR1, MITD1, MLN, MME, MMP1, MMP10, MMP12, MMP13, MMP3, MMP7, MMP8, MMP9, MNDA, MOG, MPI, MPIG6B, MRC1, MRI1, MSLN, MSMB, MSR1, MSRA, MST1, MSTN, MTHFSD, MTIF3, MUC16, MYDGF, MYL11, MYOC, MYOM3, MZB1, NAA80, NAAA, NADK, NAGK, NAGPA, NAP1L4, NCAM1, NCAM2, NCAN, NCK2, NCR1, NCR3LG1, NDRG1, NECAP2, NECTIN1, NECTIN2, NEFL, NELL1, NELL2, NENF, NEO1, NFASC, NFKB1, NFKBIE, NHERF1, NHLRC3, NID1, NID2, NMI, NMNAT1, NMRK2, NOTCH1, NOTCH2, NOTCH3, NPDC1, NPL, NPTX1, NPTX2, NPTXR, NPY, NRCAM, NRP1, NRP2, NT5C, NT5E, NTF3, NTRK3, NUCB2, NUDT10, NUDT15, NUDT16, NUDT2, NUDT5, NXPH3, OBP2B, OGFR, OGN, OLFM4, OLR1, OMD, OPTC, OSCAR, OSM, OSMR, OSTN, OXCT1, OXT, PADI2, PADI4, PAEP, PAFAH1B3, PALM, PAM, PAPPA, PARK7, PARP1, PCBD1, PCDH1, PCDH12, PCDH17, PCDH9, PCOLCE, PCSK7, PCSK9, PDCD1, PDCD1LG2, PDCD5, PDCD6, PDE5A, PDGFA, PDGFB, PDGFC, PDGFRA, PDGFRB, PDIA4, PDZK1, PEAR1, PECAM1, PENK, PF4, PGD, PGF, PGLYRP1, PGLYRP2, PGLYRP4, PGR, PIGR, PIK3AP1, PIK3IP1, PILRA, PKD2, PKLR, PLA2G10, PLA2G1B, PLA2G2A, PLA2G7, PLAU, PLAUR, PLG, PLIN3, PLSCR3, PLTP, PLXDC1, PLXDC2, PLXNB2, PLXNB3, PNLIP, PNLIPRP1, PNLIPRP2, PODXL2, POLR2F, POMC, PON1, PON2, POSTN, PPBP, PPCDC, PPIB, PPM1F, PPME1, PPP1CC, PPP1R2, PPP2R5A, PPY, PQBP1, PRCP, PRDX6, PRG2, PRG3, PRKAB1, PRKG1, PRKRA, PRND, PROC, PROCR, PROK1, PROS1, PRSS2, PRSS22, PRSS27, PRSS8, PRTG, PRTN3, PSAP, PSAPL1, PSG1, PSMC3, PSMD9, PSME1, PSMG3, PSMG4, PTGDS, PTGR1, PTH, PTH1R, PTPN9, PTPRH, PTPRS, PTS, PTTG1, PTX3, PVR, PXDNL, PYDC1, PYY, PZP, QPCT, QSOX1, RAB2B, RAB6A, RABEPK, RABGAP1L, RAC3, RAD23B, RARRES1, RARRES2, RBKS, RBP1, RBP5, RBP7, RBPMS2, REG1A, REG1B, REG3A, REG3G, REG4, RELT, RET, RETN, RGMA, RGMB, RGS8, RHOC, RIDA, RIGI, RILP, RNASE1, RNASE10, RNASE3, RNASE4, RNASE6, RNASET2, RNF149, RNF43, ROBO1, ROBO2, ROBO4, ROR1, RP2, RSPO1, RSPO3, RTN4R, RUVBL1, S100A12, S100A13, S100A14, S100A4, S100P, SAA4, SAT2, SATB1, SBSN, SCARA5, SCARB2, SCARF1, SCARF2, SCG3, SCGB3A1, SCLY, SCN4B, SCPEP1, SELE, SELL, SELP, SELPLG, SEMA3G, SEMA4C, SEMA7A, SEPTIN3, SERPINA11, SERPINA12, SERPINA3, SERPINA4, SERPINA5, SERPINA6, SERPINA7, SERPINA9, SERPINB1, SERPINB8, SERPINB9, SERPIND1, SERPINE1, SERPINE2, SERPINF1, SERPINF2, SERPING1, SERPINI2, SETMAR, SEZ6L, SEZ6L2, SFRP1, SFRP4, SFTPD, SGSH, SH3GLB2, SHBG, SHC1, SHMT1, SIAE, SIGLEC1, SIGLEC15, SIGLEC5, SIGLEC6, SIGLEC7, SIGLEC8, SIGLEC9, SIL1, SIRPA, SIRPB1, SIRT1, SLAMF6, SLAMF7, SLAMF8, SLIT2, SLITRK1, SLITRK2, SLITRK6, SLMAP, SMAD2, SMAD5, SMOC1, SMOC2, SMPD1, SMPDL3A, SMTN, SNAP25, SNAP29, SNCA, SNCG, SNX15, SOD2, SOD3, SORCS2, SORD, SORT1, SOST, SPARC, SPARCL1, SPINK1, SPINK2, SPINK4, SPINK5, SPINK6, SPINK8, SPINT1, SPINT2, SPOCK1, SPON1, SPON2, SPP1, SRC, ST6GAL1, STAB2, STAU1, STC1, STC2, STOML2, STX3, STX7, SULT1A1, SULT2A1, SUMF2, SUSD1, SWAP70, SYT1, TACSTD2, TAFA5, TARBP2, TBCA, TCL1A, TCN1, TCN2, TDP1, TEK, TF, TFF1, TFF3, TFPI, TFPI2, TFRC, TG, TGFB1, TGFBI, TGFBR1, TGFBR2, TGFBR3, TGM2, THBS2, THBS4, THOP1, THSD1, THTPA, THY1, TIA1, TIE1, TIMD4, TIMM10, TIMP1, TIMP2, TIMP3, TIMP4, TK1, TLR1, TLR3, TLR4, TMEM106A, TMEM132A, TMEM25, TMPRSS11D, TMPRSS15, TMPRSS5, TNC, TNF, TNFRSF10A, TNFRSF10B, TNFRSF11A, TNFRSF11B, TNFRSF12A, TNFRSF13B, TNFRSF13C, TNFRSF14, TNFRSF17, TNFRSF19, TNFRSF1B, TNFRSF21, TNFRSF6B, TNFRSF9, TNFSF10, TNFSF11, TNFSF12, TNFSF13B, TNFSF14, TNFSF8, TNR, TNXB, TOP1, TOR1AIP1, TP53I3, TPK1, TPMT, TPP1, TPSAB1, TPT1, TREM2, TREML2, TRIAP1, TRIM5, TST, TTN, TXNDC15, TXNRD1, TYMP, TYRO3, TYRP1, ULBP2, UMOD, UNG, UPB1, UROD, USP28, USP8, UXS1, VAMP8, VASN, VASP, VAT1, VAV3, VCAM1, VCAN, VEGFA, VEGFB, VEGFC, VEGFD, VIT, VNN2, VSIG10, VSIG10L, VSIG2, VSIG4, VSIR, VSTM1, VSTM2L, VWA1, VWC2, VWF, WARS1, WFDC1, WFDC2, WFIKKN1, WFIKKN2, WIF1, XCL1, YAP1, ZBP1, ZHX2
Column: 41467_2025_56935_MOESM7_ESM.xlsx-Olink-olink_id

Genes (1684): A1BG, AAMDC, AARSD1, ABHD14B, ABL1, ABO, ACAA1, ACADM, ACADSB, ACAN, ACE, ACE2, ACOT13, ACOX1, ACP1, ACP5, ACP6, ACTN2, ACTN4, ACY1, ACY3, ACYP1, ADA, ADA2, ADAM12, ADAM22, ADAM23, ADAM8, ADAM9, ADAMTS1, ADAMTS13, ADAMTS15, ADAMTS4, ADAMTSL2, ADCYAP1R1, ADGRB3, ADGRD1, ADGRE2, ADGRF5, ADGRG1, ADGRG2, ADH1B, ADH4, ADIPOQ, AFP, AGER, AGR2, AGRN, AGRP, AGT, AGXT, AHCY, AHSA1, AHSP, AIDA, AIF1, AIF1L, AIFM1, AK1, AK2, AKR1B10, AKR1C4, AKT1S1, AKT3, ALCAM, ALDH1A1, ALDH2, ALDH3A1, ALDH5A1, ALPP, AMBP, AMN, AMOT, AMY2A, ANG, ANGPT1, ANGPTL4, ANGPTL7, ANK2, ANKMY2, ANKRA2, ANKRD54, ANPEP, ANXA1, ANXA10, ANXA11, ANXA3, ANXA4, ANXA5, AOC3, AP1G2, AP2B1, APBB1IP, APCS, APEX1, APLP1, APOA1, APOA2, APOA4, APOB, APOC1, APOF, APOH, APP, APRT, ARAF, ARB2A, AREG, ARF6, ARFIP1, ARG1, ARG2, ARHGAP25, ARHGAP30, ARHGAP45, ARHGAP5, ARHGEF1, ARHGEF10, ARID3A, ARL2BP, ARNT, ARSB, ART5, ARTN, ASAH1, ASAH2, ASGR1, ASGR2, ASPN, ASPSCR1, ASRGL1, ATG4A, ATOX1, ATP1B1, ATP1B2, ATP1B3, ATP1B4, ATP5IF1, ATP5PO, ATP6V1F, ATXN10, ATXN3, B3GAT3, B4GALT1, BACC1, BACH1, BAG3, BAG4, BAG6, BAIAP2, BATF, BCAM, BCAN, BCAT2, BCL2, BCL2L1, BCL7A, BHMT2, BID, BIN2, BLMH, BLNK, BLOC1S2, BLOC1S3, BLVRB, BMP10, BNIP3L, BOC, BOLA1, BRD1, BRDT, BRK1, BRSK2, BSG, BST1, BST2, BTLA, BTN1A1, BTN2A1, BTN3A2, C1QA, C1QBP, C1QTNF1, C1QTNF5, C1R, C1RL, C1orf116, C1orf56, C2, C2CD2L, C4BPB, C6orf58, C8B, CA1, CA11, CA12, CA13, CA2, CA3, CA5A, CA7, CA8, CA9, CABP2, CACNB3, CACYBP, CALB1, CALB2, CALCB, CALCOCO2, CALY, CAMKK1, CAMLG, CANT1, CAPG, CAPN3, CAPS, CARHSP1, CASP2, CASP3, CASP4, CASP7, CASP8, CASQ2, CAT, CBLIF, CBLN1, CBLN4, CBS, CBX2, CCDC50, CCDC80, CCL11, CCL13, CCL14, CCL16, CCL17, CCL18, CCL19, CCL2, CCL20, CCL21, CCL24, CCL26, CCL27, CCL28, CCL3, CCN1, CCN2, CCN3, CCN5, CCNE1, CCS, CCT5, CD109, CD160, CD163, CD164L2, CD177, CD2, CD200, CD207, CD22, CD244, CD248, CD27, CD274, CD28, CD2AP, CD300A, CD300LF, CD33, CD34, CD36, CD3G, CD4, CD40LG, CD46, CD48, CD55, CD58, CD5L, CD6, CD63, CD69, CD7, CD79B, CD82, CD83, CD99L2, CDA, CDC25A, CDC37, CDC42BPB, CDH17, CDH2, CDH23, CDH3, CDH4, CDH5, CDHR1, CDHR5, CDK1, CDK5RAP3, CDKN1A, CDKN2D, CDON, CDSN, CEACAM16, CEACAM19, CEACAM20, CEACAM21, CEACAM3, CEACAM8, CEBPA, CELA2A, CEMIP2, CEP112, CEP20, CEP43, CETN2, CETN3, CFB, CFC1, CFH, CFHR2, CFHR4, CFI, CFP, CGREF1, CHAC2, CHAD, CHCHD10, CHGB, CHI3L1, CHMP1A, CHMP6, CHP1, CHRDL1, CHRDL2, CILP, CINP, CIRBP, CKAP4, CLC, CLEC10A, CLEC12A, CLEC1A, CLEC1B, CLEC2L, CLEC3B, CLEC4A, CLEC4C, CLEC4D, CLEC4M, CLEC6A, CLEC7A, CLGN, CLIC5, CLINT1, CLPP, CLPS, CLSTN1, CLSTN2, CLSTN3, CLTA, CLU, CLUL1, CMIP, CNP, CNPY4, CNTF, CNTN1, CNTN2, CNTN3, CNTN4, CNTN5, CNTNAP2, COCH, COL15A1, COL18A1, COL28A1, COL3A1, COL5A1, COMMD1, COMMD9, COMP, COMT, COPB2, COPE, COQ7, COX5B, CPA2, CPA4, CPB2, CPLX2, CPOX, CPPED1, CPQ, CPVL, CPXM1, CR1, CR2, CRACR2A, CRADD, CREBZF, CREG1, CRELD1, CRHBP, CRIP2, CRIPTO, CRISP2, CRISP3, CRKL, CRNN, CRTAC1, CRTAM, CRYBB1, CRYBB2, CRYGD, CRYZL1, CSDE1, CSF2, CSF2RA, CSF3R, CSNK1D, CSPG4, CSRP3, CST1, CST3, CSTB, CTLA4, CTRB1, CTRC, CTRL, CTSD, CTSE, CTSO, CTSS, CTSV, CTSZ, CUZD1, CX3CL1, CXADR, CXCL1, CXCL10, CXCL14, CXCL16, CXCL17, CXCL5, CXCL6, CXCL8, CYB5A, CYB5R2, CYTH3, CYTL1, DAB2, DAPK2, DAPP1, DARS1, DBI, DCC, DCN, DCTD, DCTN2, DCTN6, DCTPP1, DCUN1D1, DCUN1D2, DCXR, DDAH1, DDC, DDHD2, DDI2, DDT, DDX1, DDX25, DECR1, DEFB116, DEFB118, DENR, DFFA, DGCR6, DHODH, DHPS, DIABLO, DIPK1C, DKK1, DLG4, DLL4, DNAJA2, DNAJA4, DNAJB1, DNAJB2, DNAJB6, DNAJB8, DNM1, DNPEP, DNPH1, DOC2B, DOCK9, DOK1, DPEP2, DPP10, DPP4, DPP6, DPP7, DPT, DPY30, DRAXIN, DSC2, DSCAM, DSG4, DTD1, DTYMK, DUSP29, DUSP3, DUT, DYNLT1, DYNLT3, ECHS1, ECI2, ECM1, EDA2R, EDAR, EDDM3B, EDEM2, EDF1, EDIL3, EDN1, EEF1D, EFEMP1, EFHD1, EFNA1, EGFLAM, EGLN1, EHBP1, EHD3, EIF1AX, EIF2S2, EIF4B, EIF4E, EIF4EBP1, EIF4G1, EIF4G3, EIF5, EIF5A, ELAC1, ENAH, ENDOU, ENG, ENO1, ENO3, ENOX2, ENPEP, ENPP2, ENPP5, ENPP6, ENPP7, ENSA, ENTPD2, ENTPD5, ENTPD6, EPHA1, EPHA2, EPHB4, EPHX2, EPN1, EPO, EPS8L2, ERBB2, ERBB3, ERBB4, ERCC1, EREG, ERMAP, ERN1, ERP44, ESM1, EVPL, EZR, F11, F11R, F3, F7, FABP1, FABP2, FABP5, FABP6, FABP9, FADD, FAM171A2, FAM20A, FAM3C, FAP, FASLG, FBP1, FCAMR, FCAR, FCER1A, FCER2, FCGR2A, FCGR3B, FCRL1, FCRL2, FCRL3, FCRL5, FCRL6, FCRLB, FDX2, FEN1, FETUB, FGF12, FGF2, FGF20, FGF23, FGF3, FGF5, FGF6, FGF9, FGFBP3, FGFR2, FGFR4, FGL1, FGR, FH, FHIP2A, FHIT, FIS1, FKBP14, FKBP1B, FKBP4, FKBP5, FKBP7, FLI1, FLRT2, FLT3, FNTA, FOLR1, FOLR2, FOXO1, FOXO3, FST, FSTL1, FSTL3, FTCD, FUCA1, FURIN, FUT8, FZD8, GABARAPL1, GAD1, GADD45GIP1, GAGE2A, GAL, GALNT10, GALNT2, GALNT3, GAPDH, GAS2, GAS6, GBA1, GBP1, GBP2, GBP6, GC, GCG, GCHFR, GCLM, GCNT1, GDF15, GDF2, GDNF, GET3, GFER, GFRA1, GFRA2, GFRA3, GFRAL, GGA1, GGCT, GGH, GGT5, GH1, GH2, GHR, GID8, GIMAP7, GIPC2, GJA8, GKN1, GLA, GLB1, GLIPR1, GLO1, GLRX, GLRX5, GLT8D2, GM2A, GMFG, GMPR, GMPR2, GNAS, GNE, GNPDA1, GOT1, GP1BA, GP1BB, GP5, GP6, GPC1, GPC5, GPHA2, GPI, GPR37, GRHPR, GRIK2, GRK5, GRN, GRPEL1, GSR, GSTA3, GSTM4, GSTT2B, GUK1, GUSB, GZMH, HADH, HAGH, HAO1, HARS1, HAVCR1, HBEGF, HBZ, HCLS1, HDAC8, HDGFL2, HEBP1, HEPH, HGF, HGS, HHEX, HIF1A, HIP1R, HJV, HK2, HMBS, HMGCL, HMGCS1, HMOX1, HMOX2, HNF1A, HNMT, HNRNPK, HPGDS, HPSE, HRAS, HRC, HRG, HS3ST3B1, HS6ST1, HS6ST2, HSD11B1, HSD17B14, HSDL2, HSP90B1, HSPA2, HSPB1, HSPB6, HSPG2, HTRA2, HYAL1, HYOU1, ICA1, ICAM1, ICAM3, IDI2, IDO1, IDS, IDUA, IFIT3, IFNGR1, IFNL2, IFNLR1, IFNW1, IFT20, IGBP1, IGDCC4, IGF1R, IGFBP3, IGFBP4, IGFBP7, IGFBPL1, IGLON5, IGSF3, IGSF8, IKBKG, IL10RB, IL11, IL12RB2, IL13RA1, IL15, IL16, IL17C, IL17D, IL17RA, IL18, IL18BP, IL19, IL1A, IL1B, IL1R1, IL1RN, IL2, IL20, IL20RA, IL20RB, IL21R, IL24, IL25, IL2RA, IL2RB, IL2RG, IL3, IL31, IL31RA, IL32, IL33R, IL34, IL36A, IL36G, IL36R, IL3RA, IL4R, IL6ST, IL7R, IL9, ILKAP, IMPA1, IMPACT, ING1, INPP5D, INSL3, INSL4, INSL5, INSR, IRAK4, ISM1, IST1, ITGAM, ITGB1BP2, ITGB7, ITIH1, ITIH3, ITIH4, ITIH5, ITM2A, ITPA, IVD, IZUMO1, JAM2, JAM3, JCHAIN, JPT2, JUN, KAZALD1, KCNIP4, KCTD5, KDR, KEL, KHK, KIAA1549L, KIAA2013, KIF1C, KIF22, KIFBP, KIR2DL2, KIR2DL3, KIR2DS4, KIR3DL1, KIR3DL2, KIRREL1, KIT, KITLG, KLB, KLF4, KLHL41, KLK10, KLK12, KLK15, KLK4, KLK6, KLK7, KLKB1, KLRC1, KRT14, KRT17, KRT18, KRT19, KRT5, KYAT1, KYNU, L1CAM, L3HYPDH, LACRT, LACTB2, LAIR1, LAIR2, LAMA4, LAMB1, LAMP1, LAT, LAT2, LAYN, LBP, LCAT, LCN2, LDLR, LDLRAP1, LEPR, LGALS1, LGALS3, LGALS3BP, LGALS4, LGALS8, LGALS9, LIF, LIFR, LILRA2, LILRA3, LILRA4, LILRA6, LILRB1, LILRB4, LILRB5, LMNB1, LMNB2, LMOD1, LONP1, LPCAT2, LPL, LPO, LRFN2, LRIG1, LRIG3, LRP2, LRP2BP, LRPAP1, LRRC37A2, LRRC59, LRTM1, LRTM2, LSM1, LSP1, LTA4H, LTBR, LTO1, LXN, LY6D, LY75, LY9, LYPD1, LYPD3, LYPD8, LYSMD3, LYVE1, LYZL2, LZTFL1, MAD1L1, MAEA, MAG, MAGED1, MAMDC2, MAN1A2, MAN2B2, MANF, MANSC1, MANSC4, MAP1LC3A, MAP1LC3B2, MAP2K1, MAP2K6, MAP4K5, MAPK13, MAPKAPK2, MAPT, MARS1, MATN2, MAX, MB, MBL2, MCAM, MCEE, MCEMP1, MCTS1, MDGA1, MDH1, MDK, MEGF10, MEPE, METAP1, METAP1D, METAP2, MFAP3, MFAP3L, MFAP4, MFAP5, MFGE8, MGMT, MIA, MICALL2, MILR1, MITD1, MLN, MME, MMP1, MMP12, MMP13, MMP3, MMP9, MNAT1, MNDA, MOG, MORF4L1, MORF4L2, MPI, MPO, MRC1, MRI1, MRPL28, MRPL52, MRPL58, MSLN, MSMB, MSRA, MST1, MTHFD2, MTHFSD, MTIF3, MTSS2, MUC16, MVK, MYBPC1, MYBPC2, MYDGF, MYL11, MYL3, MYL4, MYO6, MYOC, MYOM2, MYOM3, NAA10, NAA80, NAAA, NADK, NAGK, NAGPA, NAMPT, NAP1L4, NARS1, NBL1, NCAM2, NCAN, NCF2, NCK2, NCR3LG1, NDRG1, NDST1, NDUFA5, NECAP2, NECTIN2, NECTIN4, NEDD9, NEFL, NEK7, NELL1, NELL2, NENF, NEO1, NFASC, NFATC1, NFKB1, NFKBIE, NFU1, NFYA, NGF, NGFR, NGRN, NHERF1, NHLRC3, NID1, NIT2, NME1, NMI, NMNAT1, NMRK2, NOS3, NOTCH1, NOTCH3, NPDC1, NPL, NPPC, NPTN, NPTX1, NPTX2, NPY, NRCAM, NRGN, NRXN3, NSFL1C, NT5C, NT5C1A, NT5C3A, NTF3, NTF4, NTRK2, NTRK3, NUB1, NUBP1, NUCB2, NUDT10, NUDT15, NUDT16, NUDT2, NUDT5, NUMB, NXPH3, OBP2B, OCLN, OGFR, OGN, OGT, OLFM4, OMG, OMP, OPHN1, OPTC, OSMR, OSTN, OTUD7B, OXCT1, PADI2, PADI4, PAEP, PAFAH1B3, PAFAH2, PAGR1, PAK4, PALM, PAM, PAPPA, PBK, PCBD1, PCBP2, PCDH1, PCDH12, PCDH17, PCDH9, PCOLCE, PCSK7, PDAP1, PDCD1LG2, PDCD5, PDCD6, PDCL2, PDE4D, PDGFA, PDGFB, PDGFRA, PDGFRB, PDIA5, PDLIM5, PDP1, PDRG1, PDZK1, PEBP1, PECAM1, PECR, PENK, PF4, PFDN2, PFDN4, PGA4, PGD, PGF, PGLYRP2, PGLYRP4, PGM2, PGR, PHOSPHO1, PI3, PIGR, PIK3AP1, PIK3IP1, PLA2G10, PLA2G1B, PLA2G2A, PLA2G4A, PLA2G7, PLAT, PLAU, PLAUR, PLCB1, PLIN3, PLPBP, PLSCR3, PLXDC1, PLXNA4, PLXNB3, PMM2, PMVK, PNLIP, PNLIPRP1, PNMA2, PNPT1, PODXL2, POLR2F, PON1, PON2, PPCDC, PPIB, PPIE, PPM1A, PPM1B, PPM1F, PPME1, PPP1CC, PPP1R14A, PPP1R2, PPP1R9B, PPP2R5A, PPT1, PPY, PQBP1, PRAME, PRCP, PRDX1, PRDX3, PRDX5, PRDX6, PRG2, PRG3, PRKAB1, PRKAR1A, PRKAR2A, PRKCQ, PRKG1, PRKRA, PRND, PROCR, PROS1, PRSS2, PRSS22, PRTFDC1, PRTG, PSAP, PSAPL1, PSG1, PSIP1, PSMC3, PSMD5, PSMD9, PSME1, PSME2, PSMG3, PSMG4, PSPN, PTEN, PTGDS, PTGES2, PTH1R, PTK7, PTN, PTP4A3, PTPN1, PTPN6, PTPN9, PTPRH, PTPRR, PTPRS, PTRHD1, PTS, PTTG1, PTX3, PVR, PXDNL, PYDC1, PYY, PZP, QDPR, QPCT, QSOX1, RAB11FIP3, RAB27B, RAB2B, RAB33A, RAB37, RAB39B, RAB6A, RAB6B, RABEP1, RABEPK, RABGAP1L, RAC3, RAD23B, RAD51, RALB, RANBP1, RANGAP1, RARRES1, RARRES2, RASA1, RASSF2, RBKS, RBM17, RBM19, RBP2, RBP5, RBP7, RBPMS2, REG1A, REG4, RELB, REN, RET, RETN, REXO2, RFC4, RGMA, RGMB, RGS10, RGS8, RHOC, RIDA, RIGI, RILP, RILPL2, RLN2, RNASE1, RNASE10, RNASE4, RNASE6, RNASET2, RNF149, RNF31, RNF41, ROBO1, RP2, RPA2, RPE, RPS10, RRAS, RRM2, RTN4IP1, RTN4R, RUVBL1, RWDD1, S100A11, S100A12, S100A13, S100A16, S100A3, S100P, SAA4, SAG, SAP18, SAT1, SAT2, SATB1, SAXO6, SBSN, SCARA5, SCARB1, SCARB2, SCARF1, SCG3, SCGB3A1, SCIN, SCLY, SCN2B, SCN3B, SCN4B, SCPEP1, SCT, SDHB, SELE, SELL, SELP, SEMA3G, SEMA4C, SEMA4D, SEMA7A, SEPTIN3, SERPINA1, SERPINA11, SERPINA12, SERPINA5, SERPINA6, SERPINA7, SERPINA9, SERPINB1, SERPINB5, SERPINB8, SERPINB9, SERPINC1, SERPIND1, SERPINE1, SERPINF2, SERPINH1, SERPINI2, SETMAR, SEZ6L, SEZ6L2, SF3B4, SGSH, SH2B3, SH2D1A, SH3BGRL2, SH3GLB2, SHD, SHH, SHMT1, SIAE, SIGLEC1, SIGLEC15, SIGLEC6, SIGLEC7, SIGLEC8, SIGLEC9, SIL1, SIRPB1, SIRT1, SIRT5, SIT1, SLAMF1, SLAMF6, SLAMF8, SLIT2, SLITRK2, SLITRK6, SLMAP, SMAD1, SMAD3, SMAD5, SMC3, SMNDC1, SMOC2, SMPD1, SMS, SMTN, SNAP23, SNAP25, SNAP29, SNAPIN, SNCG, SNRPB2, SNU13, SNX15, SNX5, SOD1, SOD2, SORCS2, SORD, SORT1, SOX2, SOX9, SPART, SPINK1, SPINK2, SPINK4, SPINK5, SPINK6, SPINK8, SPINT1, SPINT2, SPINT3, SPON2, SPP1, SPTLC1, SRP14, SRPK2, SSBP1, SSNA1, ST13, ST3GAL1, ST6GAL1, STAB2, STAMBP, STAT5B, STAU1, STC1, STC2, STIP1, STK24, STK4, STOML2, STX1B, STX3, STX4, STX6, STX7, STX8, SUGT1, SULT1A1, SULT2A1, SUMF1, SUMF2, SUOX, SUSD1, SV2A, SWAP70, SYAP1, SYT1, TACC3, TADA3, TAFA5, TAGLN3, TALDO1, TANK, TARBP2, TARS1, TAX1BP1, TBC1D5, TBCA, TBCB, TBCC, TCL1A, TCL1B, TCP11, TDO2, TDP1, TEF, TEK, TERF1, TF, TFF1, TFPI, TFPI2, TG, TGFB2, TGFBI, TGFBR1, TGFBR2, TGFBR3, TGM2, THBS4, THOP1, THSD1, THTPA, THY1, TIA1, TIE1, TIGAR, TIMD4, TIMM10, TIMM8A, TIMP2, TIMP3, TIMP4, TINAGL1, TK1, TLR2, TLR3, TMCO5A, TMED10, TMED4, TMEM106A, TMEM132A, TMEM25, TMOD4, TMPRSS11B, TMPRSS11D, TMPRSS15, TMPRSS5, TNFAIP8, TNFRSF10A, TNFRSF11A, TNFRSF11B, TNFRSF12A, TNFRSF13B, TNFRSF13C, TNFRSF17, TNFRSF19, TNFRSF1A, TNFRSF4, TNFRSF6B, TNFRSF8, TNFSF10, TNFSF12, TNFSF13B, TNFSF8, TNIP1, TNR, TNXB, TOMM20, TOP1, TP53I3, TPD52L2, TPK1, TPMT, TPP1, TPPP2, TPPP3, TPRKB, TPSAB1, TRDMT1, TREML2, TRIAP1, TRIM21, TRIM40, TRIM5, TSLP, TST, TTN, TWF2, TXN, TXNDC15, TXNDC5, TXNDC9, TXNL1, TXNRD1, TYMP, TYRP1, UBAC1, UBE2B, UBE2L6, UBE2Z, UBQLN3, UFD1, UGDH, UMOD, UNG, UPB1, UPK3BL1, UROD, UROS, USO1, USP25, USP28, USP8, UXS1, VAMP8, VASN, VASP, VAT1, VAV3, VCAN, VEGFB, VEGFC, VIM, VPS28, VPS4B, VPS53, VSIG10, VSIG10L, VSIG2, VSIG4, VSTM2L, VTA1, VTI1A, VWA1, VWC2L, VWF, WARS1, WASL, WFDC1, WFDC2, WFIKKN1, WWP2, XG, XRCC4, YAP1, YARS1, YES1, YJU2, YWHAQ, YY1, ZBP1, ZBTB16, ZHX2, ZNF174, ZNF75D, ZP4
Column: 41467_2025_56935_MOESM10_ESM.xlsx-Olink_vs_Soma_ANML-olink_id; 41467_2025_56935_MOESM10_ESM.xlsx-Olink_vs_Soma_non-ANML-olink_id

Paper: PMC11845630 (part 2 of 2)
